Source: Rummagene, which extracts columns of genes from supplementary tables. Genes are given as human symbols even where the study used another organism, and not in the table's order.

Genes (1163): FA2H, NFATC1, GRID2IP, DNAAF1, DAZAP2, ARVCF, TIAL1, BARX2, HOMEZ, PTBP1, SESTD1, STK10, GART, SLIT3, MTHFD1, PIF1, SOX9, ARF1, LMAN1, AP1G1, DOLK, AHRR, IL12RB1, CLASRP, SLC4A11, GRK6, KDR, FBH1, MINK1, KCTD1, NFATC2, CYP26B1, DVL2, MAP7D1, PAM, PIK3IP1, CACNB2, SETX, MRPS9, UBE4B, KCNC1, SEMA5A, PHLDB1, HOXD10, TBC1D12, SPEN, CSNK1D, KMT5A, SMARCA2, HHIP, EBPL, ESCO1, CDH8, TENM4, ZFP36L2, ISL2, CAPZB, HCRTR1, CCT7, SKOR1, BRD7, ANO1, PITX2, ELL2, HNRNPF, MAK16, HDAC1, NPAS1, LPAR1, PTPRU, ICA1L, ZNF687, FASN, ETFA, OTOP1, TNFRSF19, EGR3, ADRB3, FBXO43, NR4A2, DOLPP1, L3MBTL2, GTPBP1, GAS2L1, SUPT3H, TFAP4, FAR1, LRRC8D, DLL4, INPPL1, CORO6, ASPNAT, CD320, LTB4R2, PKIG, FHIP2A, NHSL1, TIMELESS, POLR2A, NIPBL, ZNF248, SAMD8, NRIP1, NUP153, IL4I1, CCDC9, RAPGEF5, TMEM115, TCN2, FMN2, MRPL57, COG1, SPHK2, ALK, PLEKHH2, HHEX, UTP15, DKK3, VEZF1, TRMT5, ATF2, IFNGR2, LRFN1, SIRT3, FOXB1, PRP4K, GRIN1, OTUD5, MYCN, ADGRL2, MYNN, LHFPL4, POU3F1, ALDH1L1, FZD1, PHC3, MIB2, PSMG3, GALNT17, PPP1CA, SVIL, IGF2, ARMC1, VPS53, TCERG1, RIC8A, TOR1AIP1, LGR5, FBXO38, CPEB2, TOMM40, CNOT8, EBF2, KLHL12, ZPBP, RBM14, SHMT2, MEF2A, PNPLA8, EIF4E2, LZTS3, CADPS, COMTD1, LLGL2, WDFY2, ASXL2, ANO7, SUMF1, KCTD15, NF1, ATIC, KNL1, ZSWIM4, CSNK2B, TRHDE, SORCS2, TMEM127, METTL3, PNPLA3, BNC1, ZNF213, FPGS, PGM5, CNNM2, TRMT1, MPDZ, CHMP4B, GFOD1, TIPIN, AKNA, TPST1, ZNF644, ADAM12, TAF6L, WDR86, SLC2A6, PANK3, KLHDC3, NKX2-8, GTF3C2, SH3RF3, B4GALNT4, WNK4, IFT57, PA2G4, PLOD3, ARID1B, TSPYL4, ILF3, SART1, ZMYM6, MYH10, CNNM3, CELSR2, RARA, EHBP1L1, TLE1, ARHGAP31, LATS2, TMPRSS2, FAT1, THNSL1, SRPK1, PBX3, STK11, RXRA, SFMBT2, KANK4, SLC35E1, OSBPL1A, ZBTB34, MMAB, WIPI1, MLLT6, PCDHGA11, ARID4A, MAML1, GFER, NXPH1, ABCC2, GAK, LGALS1, PHB2, RAP1GAP2, LNX2, RNF4, LRTM2, IGSF8, GLUL, BCL11A, MAP3K8, KBTBD12, MXI1, HEY1, MIB1, UGGT2, RNF44, FARS2, GIPC1, ASB18, MZF1, LZTFL1, TBC1D10A, ADSS1, ABCF2, HSPA12A, PRPF8, DHX33, WWTR1, COX7A2, FGFR1, EIF4G3, BBS4, NCOA5, BRSK2, PPP6R3, OCLN, KCTD20, EMC3, LTBP4, BRCA2, CDC20, ITPKB, PABPC1, ADGRB1, USF2, SSH2, DECR1, CAMSAP2, PTPN14, DENND2D, RINT1, TBX2, CACNA1B, SLC12A2, ZC3H12B, HOXC4, SOX4, PTEN, JAKMIP1, ZNF346, GABBR2, NELFB, SMAD6, ENOX1, HYOU1, LARP4B, RTL6, ARL6IP4, RIN3, HIF3A, TRMT2A, PSMC4, UBA2, UBR2, AURKB, TTC21A, IGSF21, U2AF2, GRTP1, RAD23B, CACNA1G, SH3BP5L, EIF3F, SPACA6, CEMIP2, SEMA5B, ABHD12, KLHL26, NLRP6, ATP10A, STK38L, WNT2B, FGF12, ERGIC1, GFUS, GRIK4, COL27A1, RIN2, CMPK2, HOXD9, AGAP2, SNX8, TULP1, PLXNA3, RANBP6, KDM6B, NCOR1, TGFBR3, STK25, FOXC2, RSF1, FNDC3B, DNMT3B, SALL1, HS6ST3, SIX5, TBCB, WNK1, PAX2, NANS, ZEB1, IL36R, MTHFD1L, ANTXR2, ZNF546, FGF4, CSE1L, ABCB1, IRGC, FLRT2, UBE2S, JARID2, SLC66A2, PDIA6, CLIP1, TAOK1, SULT4A1, CA10, PLVAP, RNF6, CEP95, FHDC1, HELQ, CD164, RNF208, NPTXR, ZFP62, TMEM63A, PRDM16, TKT, EFR3B, CNTLN, SPRED1, RORB, PDZRN3, NGEF, MPPE1, LRRTM1, SH3PXD2A, PRTN3, NAE1, SYPL2, GNA14, AMT, KCNS3, IL4R, MKX, CHSY3, KAT6B, DNMT1, CHST5, RNF146, TPD52L1, MARK1, PCGF1, ERN1, TRIM41, YY1, CORO1A, DPF1, NEK8, CCN1, CASP7, LRRC15, USP10, SEMA6C, ERI1, PAK4, GRM4, ASPSCR1, KLF11, SIX4, BAZ1B, KCNK10, STRADB, ARID3A, CCDC88B, DUS1L, AP3B1, SLC25A23, TSHZ3, DYNLT4, RUNDC3A, HNRNPR, SLC32A1, ENTPD5, HOXD3, GNB2, HK2, FEZF2, ADAP2, GCN1, GSK3B, GPR50, PRDM13, NEDD4, NGFR, KCNA2, RANBP2, PRDM12, RO60, DGAT1, MCC, MACROH2A1, ST8SIA2, PPRC1, SSRP1, TUBGCP5, NRBP2, STXBP5, FLI1, SOX11, UHRF1, HAP1, MRPS18A, CLNS1A, POLI, YIPF5, TRPC4AP, NUCB2, DCST1, EFHD1, ENDOD1, DDX20, LRRC4, SLK, TAP2, ZFP14, PIP4K2B, SOCS1, NKX6-2, ABCG2, PTPRN, NELFA, PLCD1, SLC16A10, HS3ST6, MTHFR, TUSC3, SNX19, ATP6V0C, ZNF423, ERCC6, B3GNT2, NAP1L1, FBLN2, USP43, BAMBI, KLF15, ADGRG6, SH3YL1, KDM8, ATN1, RORA, ABHD11, ARMCX5, NR2F2, PIM1, MRE11, DNMT3A, FZD8, LMTK2, FZD7, VPS8, EPHB2, TSPYL1, LOXL1, DUS3L, SPAG9, CSDE1, AMOTL1, CSRNP2, ASH2L, ATP6V1C2, KCNK9, IGF2BP2, COL8A2, CLTC, XPO7, ADGRB2, ZNF175, BAG6, BLTP3A, TUT4, NTNG1, MAGEE1, DIRAS1, MCAM, CDC34, RTN4, CRLF1, ZSCAN12, KIF1A, CYFIP1, TCF7L2, TUBGCP3, CABIN1, CHSY1, SPTBN2, CBLIF, STK39, SLC16A1, EBI3, CAMSAP1, ZNF668, NR3C2, ANKRD27, ACAD9, RNF38, TCF7, LPP, STAT1, DIDO1, DNAJB5, ASPH, ARID1A, HK1, RAD51, HMGA2, NSG1, TMEM178A, CCDC88C, LIFR, EEF2K, TMEM163, GABRG3, SPIRE2, TBC1D2, NR1H2, CGGBP1, BACH2, RASGRP2, GGH, ESYT1, ZDHHC5, SRM, INTS1, FOXO6, LONP1, YLPM1, BRMS1, PGD, XRN1, COL2A1, EXOC7, KMT2B, HNRNPA2B1, ING1, THRAP3, TNIP1, PRRX2, HMGN2, SOX18, HDAC2, WSB2, SCRT1, MDM2, KIF22, TNIP2, MYO1C, ZNF354C, CCNL2, TRIO, TWF1, NFATC2IP, CPSF1, DHTKD1, SCYL1, PGM3, SLC12A5, SNX22, AHCY, SSR2, STK11IP, GOLPH3, HMCN2, PFKFB2, CFDP1, PLOD2, FLNB, CCDC106, CD109, THAP1, PCDHA7, DUSP1, TNFRSF25, CYLD, SRSF11, CACNA1A, RNF8, ANKRD34B, PRSS36, ACO2, INSM1, RPL30, NPHP1, RASSF2, MYOZ1, DICER1, ZNF574, NES, SLTM, KAZALD1, FOXS1, ATP8B1, BAHCC1, CHCHD10, RASEF, KMT2C, GATA3, TXNL1, PUS10, SIAH1, ACLY, XRN2, SPRED2, SKI, MTMR6, ATF6B, NCAM1, TACO1, RBMS1, KCNQ2, SMAD3, CC2D1B, NOB1, NPHP3, SEMA3E, TERF2IP, SORBS3, CELF4, SAFB2, H1-3, GBX2, UNCX, GLIS1, NKX6-1, AP4E1, PHLDB2, ATP1A3, OTX1, SRRM2, PAX6, PGAM5, SYNGR1, CCNB2, RELT, PSMD3, MREG, SLC19A1, WHAMM, MAN2A1, MTHFD2L, FZD9, TMEM150A, TTC21B, OSBPL6, PAX7, TM6SF1, FEM1C, HAPLN4, SLC9A3, POLR3B, MLF2, APAF1, SLC6A20, RCC1, RGL2, ANKS3, NAA20, FOXA1, SACS, DDB1, EGR1, PDE1B, RPS15, LMO7, NCOA4, OLIG2, SLC35F1, OSBP2, NBL1, GATA6, BCAR3, ASIC2, KDM1A, CHMP2A, TLNRD1, SLC6A9, ZFP1, DUSP4, THG1L, PITPNA, CANT1, INSRR, NTRK3, KRI1, DGKE, CDKL2, DDX5, DISP3, ECH1, EFNA5, PKDREJ, IL1RAPL2, MTRR, DPP10, INPP5A, TFRC, ADAMTS15, DACT1, DLGAP2, OBSL1, PIAS1, CPD, JUND, HEY2, PHF8, OGFOD2, DCAF10, LINGO1, APPL2, HELB, RHEBL1, RASIP1, CAMTA1, RUFY2, RBM19, LRRC27, ZNF438, CUX1, SNAP29, CILP2, HHAT, ZFYVE16, LRRN2, DRD4, TIGD5, ZIC1, IWS1, GFOD2, IRF2BP1, ZNF707, BMPR2, GRIK3, PCBP2, SYT7, HSPA2, GGN, IPO9, EPN2, PTPN23, CRYZL1, CDR2, MTAP, GALC, AGO1, PKM, ABCC1, BAP1, ATP5F1B, SCN5A, UPF1, HCN4, CAMKK1, SNAPC3, NUCLEOLIN, PCDH10, SEMA6A, FOXD4, B4GALNT2, ATP2A2, CRAMP1, CHAC1, GPAM, ABTB1, GRB10, NFE2L1, CSTF3, INTS6, EBF1, ESPN, BAIAP2, CYP1B1, BTN1A1, HOXA7, MRPS24, PRMT5, NOG, CASP8, SLC16A8, NHS, SNED1, EAF2, DLGAP4, OTX2, VPS13A, CDX2, EPAS1, TLN1, EMILIN3, UBR1, BCAR1, PPM1D, SIN3A, CELSR3, PPM1A, NEDD1, PAX3, ZNF335, MMP17, GRIN2C, TSPAN14, TNRC6A, CRAT, ZHX2, MYCL, TGIF1, PRRX1, METTL6, PATL1, EXD2, NKX2-1, GRIP1, PARN, WDR26, TSPAN17, FAM110D, PPP2R5E, FOXP4, TSC22D1, PNPLA2, ITGB4, SLC22A7, PPP2R2C, SLC3A2, RRAGC, CSNK1A1, LRG1, ADD3, TBXT, NR5A2, TSSK4, WHRN, MCM7, DISP2, ABCC5, PTF1A, BNIP1, IP6K1, TAPBP, MTMR4, LRRC56, CXADR, USP8, PGC, KLF13, DKC1, KLC1, TEAD1, CHST8, FPGT, SH3GL2, DEGS2, RBM15, CENPN, ATP1B1, SRD5A3, TMEM11, SPR, AMPD1, COLEC12, KCNA3, PRKAG2, RPS6KC1, PAWR, FUZ, RAB14, DPP6, STOX2, WSB1, ACTR5, FOXP2, PITPNM1, MRM2, TENM3, CELSR1, WIPI2, USP38, POU4F2, ASXL1, TMEM168, DHX29, GINS2, MDGA2, DNAJC1, KCNQ3, FLT1, GM2A, ANKRD34A, PRMT1, HMCN1, SPSB4, GSE1, SORCS3, ARNT2, DENR, LRBA, KITLG, SDK2, NLRX1, ISLR2, KCNG3, INSM2, TAF1, EPB41L4A, CERKL, PRKCB, ITGAV, MBOAT7, CFLAR, AP1M2, PHLDB3, PTPRM, PTMA, MSI1, CRY2, TMEM39A, UBE2B, PARL, PELI1, RNF34, SOX1, SRCIN1, GADD45B, SPAG1, ANKRD12, CCNY, ADAMTSL5, CUL4B, AGTPBP1, SERAC1, B4GALNT1, NSUN7, SYNCRIP, SLC25A32, PHTF2, LEF1, KDM5C, MAP1S, NFIL3, SLC16A3, TBC1D9, SLC4A2, LUC7L, ATF7IP, NAB1, RFX2, PMM2, DNM2, CCDC90B, RFX1, MAGI1, BACE1, CASZ1, CARD10, IRS1, EPHB1, SMURF2, LHX8, DOC2B, FADS3, SENP6, BRD3, PTPRE, DMPK, PUS3, TNFRSF10B, PACC1, TTK, NFKBIE, DCAF11, RASSF5, RGMB, LAMB1, KCNK12, TRIM71, CDO1, RRP1, NID2, USP3, PCDHGB3, NPAS3, PEX11G, FBXL6, SCARB1, PTPRF, TGFB1, TRIM11, TRA2B, LONRF3, SCAF11, FAF2, PPP2CA, BECN1, PTCH1, ALDH9A1, ANGPTL6, SIX1, CUL1, PTPRS, OGDH, BCLAF1, HTR7, KLF4, SCARB2, CREBBP, PDX1, WNT7B, GAS6, LMX1A, NEK4, PREX2, ZNF827, DNAJC10, MAT1A, TRIM45, ACAP3, PPP2R5A, RSPH1, BAZ2A, HCFC1, SLC35A3, MAP6, PTGER3, VAV2, SPEG, SYVN1, OTP, EIF2AK3, GRIK5, SCAND1, HSPA8, HIP1R, DPF3, DACT2, ZFP90, SAMD4A, BCOR, KIF26A, FOXA2, SCN8A, PCDH7, INO80, EVX1, PEX12, RYR2, MAPK9, SLC25A29, EXOC8, TRIP12, RNF207, MAPK15, MYH9, NR1D2, BARHL2, LSM11, SLC12A4, USP21, RHEB, CDH22, KDM2B, ECE1, GPR155, DNPEP, ZMIZ1, DDX50, POGZ, ECE2, AZIN1, ORAI1, KCTD11, RPS26, CUBN, TPP2, SGSM1, ETF1, MAPK4, NUAK1, BMS1, MBD2, USP53, FRMD4A, DAPK3, SIM2, NACC2, ONECUT1, MTR, POU2F2, GATAD2A, EIF2B4, EFNA2
Column: mmc6.xlsx-Sheet1-Unnamed_10
Caption: Supplementary data 6

Genes (1812): FOXS1, SLC12A2, CELSR3, CFAP184, PTPRM, XBP1, ZC3H12B, DVL2, TRIM45, DIRAS1, BTG2, CSTF3, PELI1, GRM4, GTPBP1, ARNT2, RTN4, BACH2, B4GALNT1, SLITRK4, TUBGCP3, KLHL12, LAMB1, CIAPIN1, SART1, TSSK4, ASF1B, CORO1A, CDR2, GPX3, DHTKD1, TM2D1, RCHY1, PAX7, ARID3A, PAK4, TRAM2, SYF2, HARBI1, RAD23B, WDR86, LINGO1, TRMT5, HINT3, ERCC1, MAPK9, GFER, INSM2, RFX1, RPS4X, TMEM150A, PCDHGA11, CELSR1, CCDC88B, CPEB1, GPT, IGSF21, NECTIN3, NSUN7, CASZ1, NPTX2, SEMA5A, NCOA4, ICAM5, RASEF, BMPR2, ISYNA1, USP43, FPGT, NHEJ1, CCDC9, TBCB, FBXO43, EGLN3, CNTLN, KCNS3, KCNG3, PAX6, SGK3, ST8SIA6, RNF146, LRFN1, OTOP1, NKAIN4, PA2G4, PGM3, CDH22, NFATC2IP, MRE11, BBS4, KBTBD12, L3MBTL2, DACT2, KLHDC3, PDX1, DDN, HEXIM2, RGL2, LANCL3, SDK2, CHAC1, PIAS1, YLPM1, FBH1, PAX3, TLE1, COL27A1, TGIF2, HOXD10, CASP8, ATP1B1, YY1, TXNDC9, NTRK3, TCN1, PRKAG2, TGIF1, MPC2, NEFL, NFATC1, PCBP1, SAMD8, SEMA5B, PPIF, TERF2IP, HOXB8, LHX3, CLDN6, BAMBI, TIAL1, FLRT2, NOG, CFDP1, YAP1, SLC46A1, MLF2, DMPK, ANKRD27, GLUL, ARL10, RAB12, TPRG1L, CD2BP2, SIN3A, ATF6B, SLC44A3, TSHZ3, PRPF8, DOLK, SOX12, MRPL33, PTGER3, KDM6B, EIF4E2, OSGIN2, FA2H, SMAD7, TOMM40, TBCC, SEMA6A, HOXB6, RPS15, OGFOD2, NCOR1, CDK20, CSNK2B, MAGI1, MCC, SGSM1, USPL1, TSNAX, FHDC1, TRHDE, ING2, CHCHD7, LONP1, KCNK10, CCDC106, STK11IP, MIB2, BNC1, SLC16A10, CHEK2, CLCF1, ZMYM6, PHLDB2, RORA, SLIT3, HSPA8, RSPH1, FOXD4, SEPHS1, NPTXR, XPO7, CYC1, LNX2, PARN, TCERG1, GNMT, TFRC, BRCA2, FBXO9, PPP6R3, DMGDH, SLC25A23, ZFAND2A, SACS, MAML1, DKK2, PNRC1, FUT8, EMILIN3, DDX56, CRAT, EXOC8, DNMT3B, PIF1, KLF11, QSOX1, PDZD4, FAR1, TSPAN17, FRS2, MYH10, DHFR, CSNK1A1, TSC22D1, RSF1, COL2A1, ETF1, CRBN, GTPBP3, BPHL, SORCS2, HOXA4, EVX1, CANT1, PRKAG1, DKC1, RYR2, COMTD1, CDYL, CPEB2, POT1, RPL30, AGTPBP1, PCGF1, ZNF546, ABCF2, ASNS, STAT1, ZNF827, KCNK13, CCT7, TENM3, SIVA1, SKOR1, DCST1, CRADD, NPPC, FMN2, RHEB, HMGN2, CRLF1, AK2, RBP4, PGD, KCTD11, ESYT1, SLC4A11, TRIP12, KITLG, ADSS1, CCDC90B, HS3ST3A1, NFKBIE, SPHK2, PGAM5, KCNQ3, EIF4G3, CCNL2, HIPK2, AP4E1, NEDD4, LMTK2, DBX1, COX7A2, NR1D2, NANS, RIC8A, PPP2R5E, HTR1B, EGR3, MCU, VPS13A, SP8, MTHFD1, BRD7, NLRX1, ACAD9, ZNF707, CHCHD10, TIGD5, PKM, ECE1, FNDC3B, STK39, SEMA3E, CHCHD4, GATA3, HHATL, GRIK5, SLC16A3, HOXA3, ITPKA, PTPRE, COX6A1, ZNF438, LZTFL1, TMX4, ZNF687, FKBP3, EEF2K, RNF34, OTX2, PDE10A, RIN3, ZNF316, TCEA2, MRPS24, NIPBL, GAS6, GADD45B, CDKN1B, TMBIM6, PPP1R14A, PEBP1, AMN, GFRA4, SNU13, OSBP2, HNRNPA2B1, CETN3, ANTXR2, PHKA1, KDM2B, LRRC27, ABTB1, MAGEE1, TOE1, COG1, CERS5, ARPC5L, HHEX, CLDN10, TAF6L, ITGB4, RAD51, ZBTB34, POPDC3, PTPRS, STOX2, ZNF503, BCL2, OSBPL6, PCDHAC2, RIMS4, MND1, CDC20, HSPA2, NDC1, DLL4, ACLY, LZTS3, IFNGR2, EFNA5, ERCC6, LARP4B, ZFP62, PRDM13, FOXA1, SIAH1, MAP3K8, GLT8D1, IPO9, RPS6KC1, RHEBL1, PDZRN3, AMOTL1, ATXN7L2, HECTD2, PTCH2, TBC1D9, SURF2, EPHX3, TMEM63A, PPRC1, PHB2, INTS1, GATA2, LLGL2, SLC16A1, RANBP6, RASGRP2, HSPA4L, ARID1A, NSG1, MTR, EBF1, TRPC4AP, LIMD2, PGPEP1, ANKHD1, FEZF2, HOXA7, ANKRD34B, PRSS36, KCNK9, HCN4, MTMR6, IL4R, ALDH1L1, RCAN1, RIPPLY3, LRRC56, BAG6, GNB2, ABCC5, FABP3, PPM1D, TLN1, ATN1, MTHFD2, MTRR, EHBP1L1, AP3B1, ISY1, PLOD3, OGDH, NKX6-1, INTS6, VDAC1, GPR180, PRICKLE1, SENP6, IRF2BP1, DDX50, WNK4, UQCRFS1, EFNA3, MRM3, TTC21A, SPTBN2, TNFRSF10B, GALNT17, ATP10A, SH3BP5L, SLC25A25, MOK, BBC3, RNF122, TYMS, BCAN, FGFR1, ABCC2, RNF38, SIM2, RAP1GAP2, SRPK1, SNW1, PRRX2, ZFP91, HOXD9, HOXB2, UPF1, EXOSC8, SESTD1, CUX1, KLF15, CMPK2, BRMS1, LHX6, INPPL1, MYCL, MPPE1, MED14, DUSP1, SLCO3A1, HOXA11, OTUB2, SPAG4, PDGFA, PRRX1, SEC11A, NR1H2, KIF1A, UBE2A, PLVAP, SPON1, EEF1A1, SPSB4, MAP6, ATP5F1B, ECHDC1, CHURC1, PCDHGB3, TEAD1, NDUFS4, USP21, RORB, FOXE3, ERI1, PATL1, AKAP5, GBX2, GRID2IP, DDIT4L, ALK, HAP1, AGO1, MYO1C, SOX3, TMEM123, ASXL2, DCAF11, PRPS1, PRMT1, ACBD6, TNFRSF19, TULP1, MDM2, FAF2, NRIP1, ARL6IP4, RNF113A, SLC35D3, SLC12A4, DTD1, CDC34, MZF1, PARP11, UHRF1, MRPL58, KMT5A, PCDH7, CDC6, FOXP2, FBXO38, MTHFD1L, AP1S3, ASH2L, ZDHHC5, NES, BNIP1, RAB28, DPF3, ANKRD12, HEY1, PIGB, MRPL53, BAP1, FAM110D, ZNF691, SLC66A2, BIN1, PSMC4, OTP, KMT2B, EPC2, CNR1, CHST5, SDHB, HYI, GRIN3A, VPS33A, PTMA, IGF2, KRI1, NFATC2, SDCCAG8, CILP2, NODAL, OLIG3, LRRC1, ARL4A, OAZ1, ZNF354C, NAE1, CHMP3, RAB39A, ACO2, KRTCAP2, AKNA, SRD5A3, SNRPB, HOXB1, PTPRF, CISD3, CACNA1B, MPP7, GADD45G, ALDH7A1, MTAP, LACTB, GNA14, GABBR2, NCAM1, ZIC3, TUT4, DDX55, PAM, KDR, MBD2, PABPC1, EFNB2, DDX5, VWA1, ARL8A, PKIG, ZFP14, CCDC88C, PGBD5, RCC1, FUZ, SERAC1, THG1L, LRRTM1, SLK, INO80, AHRR, ISCA1, SRSF1, KCNG1, PNPLA8, PTPN14, NMB, TCF21, TACC3, RBM19, PSMG3, OLIG2, NR3C1, SLC12A5, TYW2, USF2, GJA3, ADRA2A, STAC2, FADS3, SH3YL1, CEP95, PSMD3, NANP, ADGRB2, EFHD1, F2R, DRD4, APAF1, ZNF335, PHLDB3, TMUB1, EBI3, DHX33, NRM, ARHGAP31, BDNF, TENM4, TMEM107, NAA20, SHMT1, TLNRD1, MIER3, KMT2C, RAMP2, FEM1C, ZSCAN12, VMP1, SH3GL2, MBNL3, SORCS3, PRKAR2A, ONECUT2, FOXB1, KLF4, MTCH1, KCTD13, PLOD2, CNNM2, GFOD2, AMPD1, KCNA2, RAPGEF5, GHITM, KCNK12, CDH7, ADRB3, NBL1, DENR, DOC2B, ANKS3, EGR1, ACTR5, FOXQ1, GATAD2A, CALN1, HIP1R, CAPZB, SMO, TMEM168, MEF2A, CELF4, MAP1S, DKK3, NUCLEOLIN, HHAT, ALDH9A1, ABHD12, EXD2, NRBP1, NPM3, MKX, PDCD5, GRB10, ZEB1, SUMF1, GLG1, CDH4, KLC1, BARX2, ISOC1, HIF1A, TSSK6, NKX2-1, LBX1, CC2D1B, MTHFR, AP3M2, DACT1, SCHIP1, MRPS9, CFLAR, CLNS1A, PAWR, FTCD, FECH, SAMD14, INSM1, PIP4K2B, FOXA2, MAL, ARC, RNF8, GSK3B, FPGS, ANAPC5, BRSK2, VEZF1, POLR2E, CD164, NAPA, UNCX, SRM, PIK3IP1, PXMP2, YBX2, UBR1, FOLH1, LGR5, CENPA, IFT57, RPS26, ZNF668, ACBD5, HS3ST6, RPL9, NAB1, MAT2B, TMEM178A, GALNT7, TAPT1, FCMR, PUS3, GART, CELF6, ATP5F1D, ZNF329, ZNF175, MRPL57, COX10, NOVA2, ATE1, ADGRL2, POU2F2, PRP4K, MAK16, SH2B3, BTN1A1, TBC1D12, POU3F1, DNAJB5, CRY2, VPS53, SERGEF, PRDM12, DYNLT2B, SLC25A29, SPEN, KDM1A, GAS7, TRIO, TRIM71, PKDREJ, PSMB7, KCNC1, MRPS18A, CYP1B1, SAP30L, TNFAIP8, RCN2, LMAN1, COMMD7, PITX2, ANP32B, COMMD8, HELQ, BCAR3, TP53I11, CD109, UBFD1, DLX1, CDKL2, GPR155, MESP1, GPR6, TAPBP, NUCB2, SCFD1, FUBP3, ANO1, SLC6A9, DMRTC2, KIF22, CERKL, ST6GAL1, SPRED1, JARID2, PIGW, DNPEP, SP1, CLK4, KCNV2, SSBP4, RARA, BCAR1, TNFRSF25, SYN2, ECE2, CSRNP2, PAQR9, NHSL1, TLCD4, FAT1, XKR5, ACVR1C, NFIL3, TAGLN2, JUND, GPX4, NXPH1, METTL2A, UBE2S, RMI1, USP8, ANKRD53, MAT2A, ESPN, U2AF2, NACC2, MAFB, MRPS6, CCN1, CADPS2, B4GALNT2, ONECUT1, QPCT, GATA6, YIPF5, ZNF444, ABCC1, DNMT3A, CRABP1, ZIC1, MAP7D1, PPAN, SELENOM, POLR2A, DAZAP2, AP1G1, HS6ST2, CREBBP, NELFA, TCF7, ZNF644, SNCB, GIPC1, RASIP1, MARS2, FZD8, FLNB, ANKRD34A, RBM15, OTUD5, ATP1A3, TRMT2A, NGEF, P2RY2, NAP1L1, GPBP1L1, KAT6B, RTBDN, SLC45A1, TWF1, THRAP3, GFOD1, RAB43, SOCS6, HSPA5, VAV2, NME2, PTCH1, CPD, OSBPL1A, TSGA10, STX4, ERO1B, DGAT1, ENTPD5, CAMTA1, EPHB2, WIPI2, DNAJC10, TIMELESS, UBE2E2, GTF2H5, TSPYL4, SOX11, PGM5, PPM1A, DISP3, TMEM163, KCNF1, CLYBL, PREX2, ABCB1, MXRA8, KRT19, ZNF664, CAMSAP1, RRAGC, MYOZ1, ZMIZ1, TNIP2, DCAF10, DNAAF1, HCRTR1, NFYC, TAF1, NLRP6, MCAM, EFR3B, ZFP36L1, SYT7, CTSC, COTL1, SCARB2, PDGFC, DDIT4, WSB1, MLLT6, CLASRP, RELT, E2F1, GTF3C2, MAPK4, POLE3, DNAJC1, SYP, BARHL2, BAHCC1, OCLN, SYNGR1, HHIP, SRD5A1, ZC3H8, CCN2, DENND2D, MOB4, ADAM12, LMO7, TBX20, GPAM, RELA, RUNX1, CRAMP1, CLTC, TCN2, TACO1, CLINT1, EAF2, DUSP4, DOLPP1, LRTM2, GRIN1, THAP1, MSX1, SPINT1, MAGED1, POLR3D, ATP6V1C2, SOX9, TRA2B, UBE4B, FOXD2, HIF1AN, PCDHA7, MXI1, PCNP, SLC16A8, LSM11, CD320, CLIC4, IMPDH1, EPB41L4A, CALY, ADD3, PLXNA3, AHCY, LHX8, CARD10, ABHD11, MMAB, H1-3, PITPNA, TMEM134, DLGAP2, AMT, RRP1, SCARB1, RIPK4, CAMK2N1, PTPN23, TEAD3, ALX3, NR5A2, KAZALD1, SSRP1, PNPLA3, SMAD6, ZCCHC3, FBXO42, KNCN, N4BP2L1, GRK6, TXNRD3, ZFP36L2, LMX1A, FBXL6, WSB2, THNSL1, POMGNT1, CENPN, PFDN4, MID1IP1, RTL6, SCRT1, FLI1, ACAP3, SS18L1, EIF2B4, RTKN, RBMX, SSR2, CDX2, HSPA12A, ESCO1, SPACA6, HINFP, SDF2L1, GJB1, AP1M2, CABIN1, DHX29, CEMIP2, PDGFB, FOSB, SPOCK1, UGGT2, SYNCRIP, TOR1AIP1, ADH5, SALL1, PRKRIP1, TTK, CHMP2A, VKORC1, OSR2, SLC35A3, LGALS1, DNMT1, SMAD3, GAS2L1, METTL6, SYVN1, NF1, BLOC1S5, TMEM115, MORF4L1, ECH1, LPAR1, BZW1, SCAF11, MSI1, TNIP1, ICA1L, SLC6A20, GPR50, AURKB, BCLAF1, GINS2, GSE1, TM6SF1, GRIP1, ADAMTSL5, TMEM106C, CHST3, GCN1, KIF26A, UBE2G1, RAP2C, ZNF622, TMEM160, INSRR, SAFB2, TBC1D5, PIK3R3, LOXL1, ASXL1, SOBP, MAN1C1, LEF1, CXADR, DRC9, RASSF5, ARVCF, PUS10, ARID1B, SCAND1, PNPLA2, MSMO1, WNK1, TIMM8A, OBSL1, ZNF48, MAT1A, NPHP3, VPS29, WHRN, MAN2A1, FGF12, UTP15, PCBP2, FAM131C, LYPLAL1, ARL2, DIO3, UBR2, DPP10, SPRED2, TFAP4, ORAI1, VEGFA, HS6ST3, LRRC24, FGF4, LRRC8D, GRTP1, ERGIC1, PTGR2, CRYZL1, SLC30A9, TTC22, HIF3A, CBLN2, POLA1, SLC35E1, VTI1B, PDSS1, WDFY2, AKTIP, RFX2, EIF4H, METTL27, RBMX2, TUSC3, SLC4A2, TSPAN14, APPL2, SIRT3, IL4I1, DDX49, EIF4EBP2, CMTM6, FZD7, PELI3, CPLX2, BMP4, CBLIF, ATP6V0C, TMEM127, TPST1, SIX4, TMEM11, MIB1, ISL2, ARMC1, LXN, MINK1, FBLN2, HAPLN2, TTC34, SOX1, TFAP2A, CPSF1, DEDD, ATF7IP, MTMR4, CBX1, HCFC1, WIPI1, PPIL4, GRIN2C, CCDC85A, PDE1B, HLA-DQB1, S1PR3, SURF1, BARX1, SIX5, GALC, DPF1, HMCN2, SLC25A32, TBC1D24, RANBP2, TMIE, SIX1, FASN, LAD1, TEF, PTPRN, HK2, PTPRU, TRIAP1, COX8A, MEIS1, TSPYL1, CHSY1, PANK3, EIF3M, RNF13, TPM4, GRIK4, GFM1, RIN2, DUSP9, NKX6-2, HOXC11, BMS1, RHOT1, MREG, GGN, PBX3, KNL1, METTL3, ST8SIA2, ADPRH, HOMEZ, USP10, LRBA, FOXL1, MBOAT7, CAMSAP2, STRADB, BMP8B, WNT2B, PMM2, INPP5A, EFNA2, OTX1, ABCG2, ERN1, ASIC2, SCYL1, IL10RA, KCTD15, POU4F2, ACTR1A, IL1RAPL2, ASPSCR1, SEMA6C, LUC7L, TPT1, MRPL17, CUL4B, ELFN1, SLC2A6, ENOX1, SMPDL3A, CBARP, RND2, SKI, NEK4, PPP1CA, SLC35D1, DYNLT4, PITPNM1, RAB1A, SLC9A3, ITGAV, XK, FARS2, ITPKB, PANX1, RNF207, KANK4, SLC36A1, FOS, DAPK3, RUFY2, KDM5C, KLHL26, RBM6, CBS, ATIC, KCNQ2, CCNY, NPAS1, TGFBR3, SYPL2, SNAPC3, TAOK1, DDX20, DISP2, MYH9, ADGRB1, BACE1, LPP, HOXC4, NIP7, TAF1C, SCN5A, LRRC4, HLX, ASPH, LRRN2, TPP2, KCNQ4, CDH8, IRS1, ETFA, DGKE, NUAK1, ING1, HRK, IL12RB1, TBX2, WHAMM, METTL9, SFMBT2, KCTD1, PAX2, FNBP1, ZSWIM4, SLC25A36, STXBP5, PRR15, MED27, ZBTB26, HPS1, NID2, POLR3B, RAB14, POLI, MPP2, RNF6, TTC21B, GOLPH3, UBOX5, VPS45, TRIM41, CNOT7, PTEN, SLC35F1, AEN, ZFP90, GRIK3, RNPEP, DPP6, GDAP1, TAP2, KCNA3, IGSF8, NTNG1, MAPK15, PEX12, RNF44, BAZ1B, COL8A2, BAHD1, PHLDB1, ME2, TRMT1, PHTF2, MMGT1, SH3PXD2A, SNED1, PARL, TGFB1, TMPRSS2, WNT7B, CDKAL1, ASPNAT, IDH2, HOXD3, BCL11A, LHFPL4, ITPA, ADGRG6, DMRTA2, SNAP29, GABPB2, PRDM16, STK38L, KCTD20, USP38, IWS1, RLIM, NEDD1, CELSR2, SLC19A1, FADS1, XRN1, NUDT19, GLIS1, ZDHHC21, SPR, IL17RB, TWIST2, JPH1, ANXA11, CDK2, PGLS, UTF1, EMC3, RPS7, CACNA1A, ZBTB16, GABRG3, COLEC12, PHC3, NFE2L1, RBM14, USP53, LMO1, DEGS2, NR2F2, PRKCB, TNRC6A, HNRNPR, FLT1, CD37, HELB, NDUFA6, HEY2, RNF208, PRTN3, CORO6, TBC1D10A, NPAS3, ZFP1, LSM12, IRGC, PIGQ, POGZ, FOSL1, TMEM121B, EPHB1, HMCN1, NOB1, CNOT8, SOCS1, ZBTB14, RNF4, PYGO1, SETD6, PPP2CA, DECR1, CSE1L, GM2A, MAB21L1, VAX2, VAMP1, LRRN1, RO60, MTMR7, IGF2BP2, WDR26, ZNF367, GGH, TWIST1, SAR1A, ZNF346, LRWD1, B3GNT2, SARDH, DIDO1, PPP1R16B, NUP153, SNX8, MXRA7, SRSF11, LATS2, GPATCH3, CA10, PIGA, PPP1R9B, LRRC15, TCF7L2, SNX19, MYNN, KPNB1, KDM8, METTL5, SMARCA2, LRG1, PCSK1N, EIF2AK3, MYCN, CTBS, FOXO4, PACC1, AXIN2, NMNAT2, VASP, SPIRE2, HMGA2, NXN, GFAP, TPD52L1, CDK6, SEC23B, PROK2, ZPBP, CYP26B1, ZNF423, MPDZ, FOXO6, SNX22, ZFYVE16, RINT1, MDGA2, AZIN1, IRX2, NR4A2, GXYLT1, PLEKHH2, SETX, EBF2, ITGB8, PFKFB2, CACNB2, ARF1, HK1, PHF8, SLC22A7, HYOU1, DUS1L, VPS26A, BECN1, ANO7, TXNL1, IL36R, HLF, STK10, NR3C2, CAMKK1, IRX5, LTB4R2, ZNF524, CHMP4B, NEUROG2, HAPLN4, CHSY3, ZNF248, MTHFD2L, PGF, MRM2, CEBPA, SULT4A1, IP6K1, SSH2, CCDC107, SEMA3B, RASSF2, CYFIP1, CHST8, VAX1, TKT, FZD9, FHIP2A, VPS8, FOLR1, XRN2, NPHP1, HDAC1, SUPT3H, UBA2, AHSA1, ZNF768, STT3B, FOXD1, PTF1A, KPNA4, TIRAP, TLX2, CCDC124, RXRA, SOX18, APH1B, TIPIN, CGGBP1, ATP11B, MAFF, MED10, SRRM2, FOXC2, PEX11G, ELL2, HDAC2, ATP2A2, SHMT2, DCDC2, SRCIN1, ZHX2, CSNK1D, MRPS26, CASP7, MCM7, PIM1, EPN2, GSTM5, IRX6, HNRNPF, MACROH2A1, ISLR2, SPAG1, PTBP1, GFUS, FADS2, UBE2Q1, SLC25A1, LIFR, DDB1, EMB, ADAMTS15, SLTM, ENDOD1, ARMCX5, GFI1, STK25, TUBGCP5, NEK8, SH3RF3, EFNA1, SNRPG, NELFB, DRGX, CCNB2, EPAS1, NCOA5, GYPC, CACNA1G, ANKRD16, BCDIN3D, ARID4A, FZD1, AARD, TAF9B, SAMD4A, TLX1, SPAG9, SAP30BP, NHS, TOP1, LTBP4, ZNF574, TMEM192, SVIL, BHMT, MTHFS, TUBA4A, SHROOM4, EIF3F, DNM2, USP3, SLC35B3, FRMD4A, EBPL, BRD3, PRMT5, CADPS, BAIAP2, LONRF3, DLGAP4, PMF1, DICER1, PPP2R2C, ZCCHC13, B4GALNT4, TBXT, SORBS3, TRIM11, PDK3, SPG21, TSPAN5, FOXP4, GNG7, STYXL1, HTR7, RUNDC3A, STK11, DCAF8, AGAP2, PGC, FKBP4, CUL1, CLIP1, NGFR, PIGY, WWTR1, SLC18A2, SEM1, TMEM39A, TMEM65, CUBN, UBE2B, CNNM3, BHLHE41, CYLD, PPP2R5A, RGMB, ITPKC, MTFMT, GAK, KLF13, SOCS2, RBMS1, NKX2-8, DUSP26, MARK1, ATF2, STC2, ASB18, SLC32A1, BCOR, PRDX5, LRRC20, CSDE1, KCNV1, DUS3L, PLCD1, IL13RA1, SOX4, DYRK3, ACVR2B, NRBP2, LHX9, EXOC7, ANGPTL6, VGF, ADAP2, JAKMIP1, PCDH10, MMP17, SCN8A, CITED1, PDIA6, SPEG, BLTP3A, ATP8B1, DYM, ZNF213, CDO1, ILF3, RIPPLY2, BAZ2A, NCS1, GK, COQ9, SMURF2, TBC1D2, SLC3A2
Column: mmc4.xlsx-Sheet1-Unnamed_1
Caption: Supplementary data 4

Genes (11): SMARCA2, KMT2B, YY1, SIN3A, KMT2C, DNMT3A, KDM6B, KDM5C, CREBBP, MCC, ARID1A
Column: mmc12.docx-0-Supplementary_Table_9_Predicting_hub_FRGs_using_protein-protein_interaction_network
Caption: Supplementary data 12

Genes (10): DNMT3A, KDM5C, SMARCA2, KDM6B, KMT2B, KMT2C, ARID1B, KDM2B, ARID1A, YY1
Column: mmc12.docx-0-Supplementary_Table_9_Predicting_hub_FRGs_using_protein-protein_interaction_network_1
Caption: Supplementary data 12

Genes (10): ARID1A, PTEN, YY1, DNMT3A, KMT2B, SMARCA2, SIN3A, CREBBP, KMT2C, KDM5C
Column: mmc12.docx-0-Supplementary_Table_9_Predicting_hub_FRGs_using_protein-protein_interaction_network_2
Caption: Supplementary data 12

Genes (10): SIN3A, YY1, KMT2B, NF1, SMARCA2, CREBBP, ARID1A, DNMT3A, KMT2C, PTEN
Column: mmc12.docx-0-Supplementary_Table_9_Predicting_hub_FRGs_using_protein-protein_interaction_network_3; mmc12.docx-0-Supplementary_Table_9_Predicting_hub_FRGs_using_protein-protein_interaction_network_5
Caption: Supplementary data 12

Genes (11): UCN3, PTEN, SMARCA2, KDM5C, YY1, DNMT3A, SIN3A, KMT2C, KMT2B, ARID1A, CREBBP
Column: mmc12.docx-0-Supplementary_Table_9_Predicting_hub_FRGs_using_protein-protein_interaction_network_4
Caption: Supplementary data 12

Genes (10): KMT2C, DNMT3A, ARID1A, CREBBP, SIN3A, YY1, TAF1, NF1, KMT2B, PTEN
Column: mmc12.docx-0-Supplementary_Table_9_Predicting_hub_FRGs_using_protein-protein_interaction_network_6
Caption: Supplementary data 12

Paper: PMC7966843
